Source: Rummagene, which extracts columns of genes from supplementary tables. Genes are given as human symbols even where the study used another organism, and not in the table's order.

Genes (340): NT5C2, NFATC1, CSMD1, ANKRD12, CPXM2, RBM47, EVX1, SMARCA2, WWOX, SPNS3, MAGI2, BRCA1, MYH9, AGTPBP1, ENTREP2, PTPRD, RNGTT, BMP6, PIP5K1C, BDKRB1, ZFR, GLRX3, DNAH14, NALF1, ODAD2, PCDH9, MUC16, MDFI, KIRREL3, IRS2, PAPPA2, EYA2, MUSK, CCSER1, NHSL2, TMEM135, ELOVL2, FGD4, CA12, TMEM132B, DYNC2H1, CDKAL1, CEL, SUCNR1, NEGR1, ABCA10, PLXDC2, FHIT, NRXN1, NALCN, PSMD14, AVEN, TESC, UNC5B, MBL2, PRKCE, ZC2HC1B, JAKMIP3, ECE1, LDB3, LINGO2, DIP2C, PDE1C, TFEB, RORA, C9orf72, ADAMTS17, ANKRD30A, PPP1R14C, ELAVL2, FAM227B, PDE4D, MMP16, FRMD1, B3GAT2, FER, ZDHHC15, SACK1B, ECHDC3, ATRNL1, PAK1, GPC6, RADX, TMEM37, RNF17, LURAP1L, KLHL1, DOCK8, PRLR, MYH11, VAV2, DGKH, TACC2, GABRG3, CNTNAP2, DSG1, PBLD, HTR1B, UPF2, ADAMTS14, ALPK3, GAREM1, COL6A5, TASOR, EXOC6, PACRG, PSMA8, ZC3H7B, HEATR4, KIAA1217, LRRC20, MACROD2, FBLN1, NRXN3, USH2A, SGMS1, DKK3, PDCD4, DNAJC1, CDH13, BCAS1, LRP1B, MAPK10, DCC, NAALADL2, CCDC3, SORCS1, DST, PTEN, METTL24, ELP3, NARS1, ITGA8, CCDC186, ZDHHC21, EPSTI1, ZNF79, FKBP5, NEURL1, ADK, TMEM123, CRKL, MAP3K15, ATG5, SLC30A8, PCDH11Y, ZCCHC7, GFRA1, SLC16A12, GCNT2, ADARB2, VEGFC, PTPN3, KDM4C, NAV3, PHACTR2, GPC5, PDSS2, NF1, MAGI1, ME3, FOXP1, SH3KBP1, SEC14L3, CCDC171, GRIK2, GXYLT1, LARS2, FBN1, COL27A1, GLIS3, AK3, ADA2, LRFN5, RHOBTB2, ATP10D, SMAD3, TBC1D22A, CNTLN, OR51B6, DAOA, USP43, MTHFD1L, UNC13C, RAP1GAP2, UGT2B17, GABRA1, GPR158, GDI2, MYO3A, TBC1D2, E2F7, SPOCK1, RORB, SELE, TSC22D1, SYT14, KIF26B, NRG1, RIMS1, RBFOX1, CDC42BPA, DLG2, DACH2, GML, EYS, TOM1, LRRTM4, SCHIP1, IPCEF1, RIC1, ZNF438, PTPRT, PLCG2, GLDN, SLCO1B1, GALNT15, EEPD1, CD109, PITPNM3, ARHGEF7, USP22, RFX3, AADAC, FMN2, FGF14, SPATA18, CLEC17A, HCN1, LHPP, TIPE1, MGLL, BCAT1, OSBPL10, FILIP1, TENM2, LIPC, ENAH, ITIH5, NME7, SFMBT2, PRKN, CCDC7, FBN3, RTKN2, NRG3, APOBEC3B, MDGA2, KIAA1328, DMD, SLC8A1, ZNF638, CTNNA2, TBX5, SOX5, CNKSR3, MYO7A, SVIL, JKAMP, CCDC177, PARVB, CHL1, ZNF568, CHRM3, NSD3, PRTFDC1, FBH1, EYA1, PDLIM5, NFIA, CACNB2, MGAM, CHD1, FAM78B, PRKCB, MTUS2, MCHR2, TLL2, WWC1, SGCZ, PAPSS2, ZFYVE27, MTUS1, CFAP20DC, TASOR2, RRP1, VTI1A, ABLIM1, KATNAL1, MTCL1, SLC9A9, ATRX, ADAMTS12, GRIA3, EPB41L4A, SASH1, HLA-DRB5, DDX43, PCSK6, FLT1, TUSC1, USP47, KDM1B, PSG2, BCOR, ADAM12, CAB39L, GOLGA8A, KIF6, LSAMP, TRPC4, PCDH15, MCTP2, AFF3, TRIM38, MYCBP2, UNC93A, CCDC50, DLC1, ZBTB20, DPF3, PIK3R6, CCDC102B, IFIT2, MANBA, NBEA, GSK3B, SMOC2, CTNNA3, LRRC69, ABCG8, KLK10, PARD6G, FOCAD, DEPDC5, SMAD4, TAFA1, TENT2, DAW1, STXBP5
Column: oncotarget-01-265-s005.xlsx-S4_Illumina_GBM_Del-Unnamed_10
Caption: we identified 474 focal gain events (Supplemental Table S3) and 1540 focal loss events (**Supplemental Table S4**)

Genes (8): CDK4, CCND2, PDGFRA, MDM2, EGFR, KRAS, MDM4, MYC
Column: oncotarget-01-265-s002.xlsx-S1_DK_GBM_Amp-Unnamed_9
Caption: targeted genes within those regions include gain of EGFR, CDK4, PDGFRA, MDM2, and MDM4 (**Supplemental Table S1**)

Genes (340): DNAJC1, TASOR2, FGF14, KDM4C, LRRC20, TOM1, MMP16, ELP3, GSK3B, ATG5, MYH9, SLC9A9, NFATC1, SPOCK1, TRIM38, LURAP1L, ITGA8, SPNS3, HEATR4, UNC93A, GOLGA8A, NME7, NSD3, MTHFD1L, DPF3, CCDC186, COL6A5, RORB, PDE1C, DACH2, KIAA1217, PHACTR2, MAGI1, AFF3, MYO7A, NEURL1, GML, TMEM132B, PAK1, AVEN, ZDHHC21, TESC, DNAH14, SLC30A8, PLXDC2, LIPC, IPCEF1, SLC8A1, GCNT2, TASOR, DOCK8, FER, FKBP5, SPATA18, DGKH, GFRA1, PRKN, DAOA, TENM2, DAW1, ZNF638, RRP1, PRLR, ENAH, ADAMTS14, HCN1, SMAD3, ZDHHC15, PAPSS2, TBX5, UNC5B, RHOBTB2, KDM1B, COL27A1, GAREM1, BRCA1, LARS2, DYNC2H1, RBFOX1, PDE4D, RTKN2, FAM78B, EPB41L4A, SMOC2, SACK1B, ABCA10, PLCG2, DDX43, EYA1, NRG1, AK3, PRKCE, PTPRD, SEC14L3, BCOR, GABRA1, VEGFC, TACC2, DLC1, MAGI2, CFAP20DC, GDI2, GLDN, HLA-DRB5, CHRM3, GPC5, TMEM123, PTPRT, PTPN3, RAP1GAP2, TRPC4, TAFA1, NEGR1, MDFI, E2F7, BMP6, CNKSR3, ANKRD12, MGAM, DMD, ECE1, RNF17, FGD4, PARVB, NALCN, AADAC, NHSL2, RIMS1, PAPPA2, ENTREP2, CDKAL1, FBLN1, TSC22D1, WWOX, MDGA2, KIAA1328, CNTLN, BDKRB1, VAV2, MCHR2, STXBP5, MANBA, MUSK, PDLIM5, BCAS1, PCDH11Y, PCSK6, CDC42BPA, CAB39L, KIF6, JKAMP, ADA2, SMARCA2, MTUS1, CD109, ANKRD30A, ATP10D, DEPDC5, TENT2, CCSER1, CCDC7, NT5C2, CDH13, NF1, SASH1, B3GAT2, UPF2, RBM47, LDB3, SMAD4, DSG1, MAP3K15, ELAVL2, CLEC17A, MYCBP2, MAPK10, ME3, PSMD14, SLCO1B1, ZC2HC1B, C9orf72, LINGO2, TUSC1, PPP1R14C, USH2A, MGLL, IFIT2, SFMBT2, SH3KBP1, RORA, CACNB2, NARS1, CCDC50, CSMD1, GLIS3, LRFN5, TMEM37, KIRREL3, RNGTT, CPXM2, EXOC6, CTNNA3, UGT2B17, LRP1B, AGTPBP1, UNC13C, ELOVL2, NBEA, FOXP1, RIC1, CCDC102B, PARD6G, ITIH5, PCDH9, KLK10, OSBPL10, SCHIP1, MYH11, ODAD2, ZCCHC7, GABRG3, ABCG8, LHPP, CA12, CCDC3, VTI1A, CHL1, GXYLT1, ZBTB20, ECHDC3, USP47, FBH1, NRXN3, KATNAL1, FAM227B, TIPE1, NAALADL2, CCDC177, ADARB2, MYO3A, USP43, FILIP1, CRKL, ZNF438, PCDH15, PDCD4, SORCS1, PIP5K1C, DKK3, TMEM135, TLL2, SVIL, ALPK3, KIF26B, NAV3, FLT1, PSMA8, LRRTM4, ABLIM1, FMN2, METTL24, CEL, PBLD, USP22, GRIK2, FBN1, IRS2, APOBEC3B, SYT14, NRG3, PITPNM3, ATRNL1, WWC1, EYS, PRKCB, NRXN1, EYA2, GPC6, BCAT1, NALF1, HTR1B, GALNT15, OR51B6, RADX, PDSS2, SGMS1, RFX3, PIK3R6, FBN3, CCDC171, PTEN, TFEB, ATRX, ADK, CTNNA2, FOCAD, NFIA, EVX1, ADAMTS17, ADAM12, DST, CHD1, CNTNAP2, TBC1D22A, MACROD2, FRMD1, SLC16A12, FHIT, DIP2C, JAKMIP3, MTCL1, DCC, ADAMTS12, TBC1D2, ZNF79, MCTP2, PRTFDC1, EEPD1, SOX5, ZNF568, LRRC69, SELE, EPSTI1, DLG2, MBL2, SUCNR1, PACRG, ZC3H7B, ZFR, GRIA3, GPR158, SGCZ, GLRX3, PSG2, ARHGEF7, MTUS2, LSAMP, MUC16, KLHL1, ZFYVE27
Column: oncotarget-01-265-s005.xlsx-S4_Illumina_GBM_Del-Unnamed_10

Paper: PMC2992381
